Paper: PMC5585238
Source: Rummagene, which extracts columns of genes from supplementary tables. Genes are given as human symbols even where the study used another organism, and not in the table's order.

Column: 41598_2017_10478_MOESM7_ESM.xlsx-Table_S6_qRT-PCR_Ct-Gene_name
Caption: confirmed the efficiency of the siRNAs by quantitative reverse-transcription polymerase chain reaction (qRT-PCR) (Table **S6**)  Table S6
Genes (10): CDK1, CDK12, HCK, MAPK1, MAPK12, MAPK13, MAPK14, MAPK3, PRKCD, SRC

Column: 41598_2017_10478_MOESM6_ESM.xlsx-pSTY_24h-Gene_Name
Caption: on kinases were significantly increased when treated or not treated with Cetuximab, respectively (Table **S5**)  Table S5
Genes (6): CDK13, DAPK2, EGFR, FGFR4, MAP3K8, MARK1

Column: 41598_2017_10478_MOESM6_ESM.xlsx-pY_0h-Gene_Name
Caption: on kinases were significantly increased when treated or not treated with Cetuximab, respectively (Table **S5**)  Table S5
Genes (24): ABL1, ABL2, CDK1, CDK10, DDR1, DYRK2, DYRK3, DYRK4, EPHA2, EPHB4, FER, FGR, FYN, HCK, LCK, LYN, MAPK1, MAPK12, MAPK14, PRKCD, PTK2, SRC, TNK2, YES1

Column: 41598_2017_10478_MOESM6_ESM.xlsx-pY_24h-Gene_Name
Caption: on kinases were significantly increased when treated or not treated with Cetuximab, respectively (Table **S5**)  Table S5
Genes (27): ABL2, CDK1, CDK10, CDK16, CDK17, CDK2, CDK3, DYRK2, DYRK3, DYRK4, EPHB4, FER, FGR, FYN, HCK, LCK, LYN, MAPK1, MAPK12, MAPK13, MAPK14, MAPK3, PRKCD, PTK2, SRC, TNK2, YES1

Column: 41598_2017_10478_MOESM3_ESM.xlsx-Class1_pY_sites_1308-Gene_names
Caption: Table S2
Genes (775): ABI1, ABI2, ABL1, ABL2, ACKR3, ACLY, ACOT7, ACTN1, ACTR3, ADAM10, ADAM9, ADAR, ADGRA3, ADGRG6, ADGRL1, ADRM1, ADSL, AFDN, AFG2A, AGPS, AGTRAP, AHCY, AHNAK, AHSA1, AK2, AKAP8L, ALDH1A1, ALDOA, ALKBH3, ALYREF, ANAPC7, ANO1, ANXA1, ANXA3, ANXA5, AP1AR, APH1A, APLP2, APP, ARAP2, ARHGAP12, ARHGAP32, ARHGAP35, ARHGAP42, ARHGDIA, ARHGEF10L, ARHGEF28, ARHGEF5, ARL11, ARPC1B, ARRB1, ASH1L, ASS1, ATP13A1, ATP1A1, ATP2A2, ATP2B1, ATP2C1, ATP5F1A, ATP5IF1, ATP5PB, ATP5PD, ATP5PO, ATP6V1D, ATP8B1, ATXN2L, AXIN2, AXL, BAIAP2, BAZ1A, BCAR1, BCAR3, BCS1L, BIRC6, BMS1, BPTF, BRI3, BRK1, BROX, C11orf52, C5orf15, CA12, CALR, CANX, CAPRIN1, CASKIN2, CAT, CAV1, CAVIN1, CC2D1A, CD164, CD2AP, CD46, CDC23, CDC40, CDCA2, CDK1, CDK10, CDK20, CDK5, CDV3, CES2, CFL1, CGN, CHERP, CHMP1A, CHMP4B, CILK1, CKAP2L, CKMT1A, CLDN2, CLDN3, CLDN4, CLDN7, CLDN9, CLK3, CLOCK, CLRN3, CLTC, CMTM4, CNNM3, CNP, COBL, COPA, CPD, CPNE3, CPNE7, CPSF3, CPSF6, CRB3, CRIM1, CRIP1, CRK, CRKL, CRYZ, CSTB, CTDSP1, CTNNA1, CTNNB1, CTNND1, CTPS1, CTTN, CTXN1, CUL2, CXADR, CYCS, CYP51A1, CYSTM1, DBI, DBNL, DCBLD1, DCBLD2, DCP1B, DCTN2, DCTN3, DCTN4, DCTPP1, DDB1, DDR1, DDX1, DDX17, DDX31, DGKQ, DIS3, DLD, DLG1, DLG3, DLG5, DLL4, DNMBP, DOCK7, DRG2, DSC2, DSG2, DSP, DYRK3, EEF1B2, EEF1D, EEF2, EEPD1, EFNB1, EFNB2, EFR3A, EGFR, EIF2S2, EIF3C, EIF3D, EIF4A3, EIF4G2, ELAVL1, ELMO2, ELMO3, EMD, ENO1, ENTREP3, EPB41, EPB41L1, EPB41L2, EPCAM, EPHA1, EPHA2, EPHB2, EPHB3, EPHB4, EPHB6, EPHX1, EPN3, EPRS1, EPS8, EPS8L1, EPS8L2, EPS8L3, ERBB3, ERBIN, ERH, ERP29, ESYT1, ESYT2, EXOSC10, EXOSC6, EZR, F11R, F2R, F2RL1, FAF2, FAM171A1, FAM171B, FAM20B, FARP1, FASN, FAT1, FER, FGFR1, FGFR2, FGFR3, FGFR4, FGFRL1, FGR, FHL2, FIP1L1, FIS1, FLNA, FLNB, FLOT1, FLOT2, FLVCR1, FRK, FRS2, FUBP3, FUS, FZD5, G3BP1, G3BP2, G6PD, GAB1, GAB2, GALNT2, GANAB, GAREM1, GART, GDI2, GFPT1, GGT6, GLG1, GLRX, GMDS, GNAI3, GNAS, GOLGA4, GOT1, GPA33, GPR161, GPRC5A, GPRC5C, GPSM2, GRB2, GRB7, GSTP1, GTF3C3, GTF3C4, GYS1, H4C1, HCCS, HDGFL2, HDLBP, HGS, HIPK3, HNRNPA0, HNRNPA1, HNRNPA2B1, HNRNPA3, HNRNPAB, HNRNPC, HNRNPD, HNRNPF, HNRNPH3, HNRNPK, HNRNPL, HNRNPM, HNRNPR, HNRNPU, HNRNPUL1, HP1BP3, HRH1, HSP90AA1, HSP90AB1, HSP90B1, HSPA4, HSPA5, HSPA9, HSPB1, HSPD1, HSPE1, IARS1, IDH1, IFNLR1, IGBP1, IL13RA1, IL17RA, IL4R, IL6ST, ILF3, IMP4, INCENP, INTS7, IQGAP1, IQGAP3, IRS2, ITCH, ITGA3, ITGA6, ITGB1, ITGB4, ITGB5, ITPRID2, JAG1, JUP, KATNAL2, KCNE3, KCNQ1, KHDRBS1, KHSRP, KIAA1217, KIDINS220, KIRREL1, KIT, KLF5, KRT18, KYAT3, LAMP1, LAMTOR1, LAPTM4A, LAPTM4B, LASP1, LBR, LDHA, LDHB, LDLR, LGALS1, LGALS8, LGR4, LGR5, LHPP, LIME1, LLGL2, LMNA, LMNB1, LMNB2, LMO7, LONP1, LRIG2, LRP4, LRP5, LRP6, LSR, LYN, MAGI1, MAP4K4, MAP4K5, MAPK1, MAPK12, MAPK13, MAPK14, MAPK3, MAPK9, MARVELD2, MARVELD3, MATR3, MCM7, MDH1, MDH2, METAP1, MFAP3, MFSD6, MID1, MINK1, MISP, MPP7, MPZL1, MRPL22, MRPS31, MTA2, MTRF1, MTUS1, MUC13, MYDGF, MYH9, MYO1B, MYO1E, NABP2, NANS, NARS1, NAT10, NCK1, NCK2, NECTIN2, NECTIN3, NECTIN4, NEDD4L, NEDD9, NHLRC2, NHSL3, NIBAN2, NOP58, NOTCH1, NPM1, NSDHL, NT5DC2, NTMT1, NUCB1, NUCLEOLIN, NUDT15, NUDT21, NUP93, NXF1, OCIAD1, OCLN, PABPC4, PACSIN2, PAG1, PAICS, PALS1, PARD3, PARD3B, PARM1, PARP1, PATJ, PAXIP1, PCDH1, PCM1, PCNA, PCNX1, PDCD5, PDCD6IP, PDGFRB, PDHA1, PDIA3, PDIA4, PEBP1, PGAP6, PGK1, PGM1, PGRMC1, PGRMC2, PHB1, PHB2, PHF5A, PI4KA, PIK3C2A, PIK3CB, PIK3R1, PIK3R2, PIN4, PKM, PKP2, PKP3, PKP4, PLA2G4A, PLCD3, PLCG1, PLD2, PLEC, PLEKHA1, PLEKHA5, PLEKHA6, PLEKHA7, PLXDC2, PLXNA1, PLXNB2, POF1B, POLR2B, POR, PPA1, PPIA, PPIB, PPL, PPP1CA, PPP1CB, PPP1R12A, PPP1R13L, PQBP1, PRAG1, PRDX1, PRKAA1, PRKAR2B, PRKCD, PRKD3, PRKDC, PRMT1, PRP4K, PRPF31, PRPF8, PRRC2A, PRRC2C, PSMA2, PSMA6, PSMB4, PSMB6, PSMB8, PSMC1, PSMC6, PSMD11, PSMD2, PSME3, PTBP1, PTCD3, PTGDR, PTK2, PTK6, PTPN11, PTPN12, PTPN18, PTPN2, PTPN23, PTPN6, PTPRA, PTPRF, PTPRK, PTTG1IP, PXN, PYGB, RAB13, RAB2A, RAB2B, RAB35, RACK1, RARS1, RASA1, RASSF1, RBBP6, RBM12B, RBM14, RBM3, RBMX, RET, RETSAT, RFFL, RHBDF2, RHOT1, RIDA, RNF25, ROBO1, RPA1, RPL10A, RPL13A, RPL15, RPL18A, RPL21, RPL23, RPL27, RPL27A, RPL28, RPL29, RPL30, RPL34, RPL35A, RPL37, RPL4, RPL5, RPL7A, RPL8, RPN1, RPRD1B, RPS10, RPS11, RPS2, RPS21, RPS3, RPS3A, RPS5, RPS8, RPS9, RPSA, RRAS2, RRP12, S100A10, S100A11, S100A16, SACK1B, SACK1F, SACK1H, SAFB, SAMD5, SAPCD2, SASH1, SCAF8, SCAMP3, SDCBP, SEC16A, SEC62, SEMA4B, SEMA4C, SERINC5, SFN, SGMS2, SH2D3A, SHANK2, SHB, SHC1, SHMT1, SHMT2, SHROOM3, SIGIRR, SLAMF6, SLC12A2, SLC12A4, SLC12A7, SLC14A2, SLC1A5, SLC20A2, SLC25A5, SLC27A4, SLC38A12, SLC44A2, SLC45A4, SLC4A2, SLC4A7, SLC4A8, SLC9A1, SMARCA5, SMARCD2, SMC3, SND1, SNRNP200, SNRNP70, SNRPA1, SNTB1, SNTB2, SNX2, SNX4, SON, SORBS1, SORBS2, SPATS2L, SPINK5, SPRED1, SPRED2, SPTAN1, SPTBN1, SPTLC1, SRC, SRCIN1, SRP14, SRRM2, SRSF1, SRSF10, SRSF2, SRSF3, SRSF7, SRSF9, SSBP1, ST14, STAM2, STAT3, STAT6, STIP1, STX4, STX6, STXBP3, SYK, SYNCRIP, SYTL1, TAGLN2, TAOK1, TARS1, TASOR, TBC1D9B, TBCB, TBL2, TC2N, TCOF1, TEC, TENM3, TES, TGM2, TGOLN2, TJP1, TJP2, TJP3, TLN1, TLN2, TMC5, TMEM106B, TMEM192, TMEM200A, TMEM230, TMEM238, TMEM45B, TMEM59, TNK1, TNK2, TNS2, TNS3, TOLLIP, TOM1, TOM1L1, TOP1, TPI1, TRA2B, TRAF4, TRAP1, TRIM25, TRIM28, TRIOBP, TSG101, TSPAN3, TSPAN6, TTYH2, TUBB, TUBB4B, TXNRD1, TYK2, UACA, UBASH3B, UGDH, UMPS, UNK, UQCC2, USP14, USP20, USP7, USP8, UTRN, VANGL1, VARS1, VASP, VCL, VDAC1, VPS36, VTA1, VTI1B, VWA8, WASL, WDR1, WDR18, WEE1, WIPF2, XRCC6, YARS1, YBX1, YJU2, YWHAB, YWHAE, YWHAG, YWHAZ, ZC3H13, ZC3H18, ZC3HAV1, ZDHHC20, ZDHHC5, ZFP91, ZNF326, ZNF579, ZNRF3, ZRANB3

Column: 41598_2017_10478_MOESM9_ESM.xlsx-Table_S8_Primer_set-Gene_name
Caption: are summarized in Table S6. Sequences of primers for qRT-PCR are listed in Table **S8**  Table S8
Genes (12): CDK1, CDK12, GAPDH, HCK, MAPK1, MAPK12, MAPK13, MAPK14, MAPK3, PRKCD, SRC, YES1

Column: 41598_2017_10478_MOESM4_ESM.xlsx-HCT116_Increased_pSTYsite_0h-Gene_names
Caption: value was 0.05. Phosphosites that satisfied the above two criteria are presented in Table **S3**  Table S3
Genes (24): ABLIM3, ARHGAP23, ARVCF, ATP13A3, BPTF, CDK12, CERS2, CNOT12, EEPD1, EFNB1, HLA-A, LMNA, LMO7, MARCKSL1, NFIC, OSBP, PML, POLE4, RBL2, RBM39, S100A11, SEC31A, TANK, TSC22D4

Column: 41598_2017_10478_MOESM4_ESM.xlsx-HCT116_Increased_pSTYsite_24h-Gene_names
Caption: value was 0.05. Phosphosites that satisfied the above two criteria are presented in Table **S3**  Table S3
Genes (25): ATP13A3, C19orf33, CCDC120, CNOT12, DST, EFNB1, EGFR, EI24, H1-4, HELZ2, HLA-C, IRS2, KRT13, LMNA, NIBAN2, PGAM5, PHLDB1, PML, PPP1R18, PRP4K, SACK1H, SEC62, TICRR, WRNIP1, ZNF609

Column: 41598_2017_10478_MOESM4_ESM.xlsx-HT29_Increased_pSTYsite_0h-Gene_names
Caption: value was 0.05. Phosphosites that satisfied the above two criteria are presented in Table **S3**  Table S3
Genes (36): AARSD1, ANKS4B, ATP10B, CERS2, DAPK2, EPS8L2, ERMP1, FGFR4, GRAMD1B, HNF1A, IRX2, ITGA6, ITGB4, KIAA1671, KRT18, LAD1, LMNA, LSR, NCOR1, NGEF, NIFK, NUCKS1, OSBP, PHF14, PIEZO1, PPARG, PURB, SHROOM3, SRRM2, STX4, TACC2, TAGLN2, TJP2, TMEM192, TPMT, USP24

Column: 41598_2017_10478_MOESM4_ESM.xlsx-HT29_Increased_pSTYsite_24h-Gene_names
Caption: value was 0.05. Phosphosites that satisfied the above two criteria are presented in Table **S3**  Table S3
Genes (51): AARSD1, AHNAK, ARHGEF5, ATP10B, BRMS1, C1orf116, CCDC120, CDC42EP4, CDHR5, CDK13, COBLL1, DAPK2, DMTN, DOCK11, EPB41L1, EPS8L2, ERMP1, FGFR4, GRAMD1B, HMGN4, HNRNPUL2, IRS2, ITGB4, KIAA1671, LAD1, LMNA, LMO7, MAP3K8, MARCKSL1, MARK1, MGMT, MISP, MYH14, NCOR1, NIPBL, NOL4L, NPDC1, PCDH1, PIEZO1, PLPP6, PPARG, PPM1G, PPP1R9A, RASAL2, ROBO1, SHROOM3, SRRM2, TCF20, TJP2, TTC7A, VAV2

Column: 41598_2017_10478_MOESM8_ESM.xlsx-Table_S7_Cell_growth_assay-Gene_name
Caption: in cell proliferation with all of three siRNAs to each kinase (Fig. 5a, Table **S7**)  Table S7
Genes (15): ABL1, CDK1, CDK12, HCK, JAK2, LCK, LYN, MAP2K6, MAPK1, MAPK12, MAPK13, MAPK14, MAPK3, PRKCD, SRC

Column: 41598_2017_10478_MOESM5_ESM.xlsx-HCT116_Increased_pYsite_0h-Gene_names
Caption: Table S4
Genes (77): ABL2, ACLY, ACOT7, ADAR, ANXA1, ARHGAP12, ARHGEF10L, CAV1, CAVIN1, CDK10, CPNE3, DYRK3, EIF4A3, EPS8, ERH, ESYT2, EXOSC6, FAF2, FASN, FER, FGR, G3BP1, GART, GDI2, GTF3C4, H4C1, HGS, HNRNPA0, HNRNPK, HNRNPL, HNRNPM, HSP90AB1, HSPD1, IQGAP1, ITPRID2, JUP, LIME1, MAGI1, MAPK12, MAPK14, MAPK3, MATR3, MCM7, NHLRC2, NTMT1, PARD3, PARP1, PDHA1, PGK1, PHB1, PIK3R2, PLA2G4A, PRDX1, PRKCD, PRPF31, PTK2, PXN, RAB13, RPL13A, RPL29, RPL35A, RPN1, RPS9, SAFB, SND1, SPATS2L, SRC, SRSF9, SYTL1, TES, TGM2, TNK2, TNS2, TRIOBP, TUBB, VTA1, YWHAE

Column: 41598_2017_10478_MOESM5_ESM.xlsx-HCT116_Increased_pYsite_24h-Gene_names
Caption: Table S4
Genes (78): ABL2, ACLY, ACOT7, ADAR, ANXA1, ARHGAP12, ARHGEF10L, CAVIN1, CDK10, CPNE3, CTXN1, DYRK3, EIF4A3, EPB41, EPHB4, EPS8, ERH, ESYT2, EXOSC6, FAF2, FASN, FER, FGR, G3BP1, G6PD, GART, GDI2, GTF3C4, H4C1, HGS, HNRNPA0, HNRNPK, HNRNPM, HSP90AA1, HSP90AB1, HSPD1, IQGAP1, ITPRID2, JUP, LIME1, MAGI1, MAPK1, MAPK12, MAPK13, MAPK14, MAPK3, MATR3, MCM7, NHLRC2, NUCLEOLIN, PARD3, PARP1, PDHA1, PGK1, PHB1, PIK3R2, PLA2G4A, PRDX1, PRKCD, PRPF31, PTK2, PTPN11, RAB13, RPL13A, RPL29, RPL35A, RPS9, SND1, SPATS2L, SRC, SRSF9, SYTL1, TNS2, TUBB, VTA1, XRCC6, YWHAE, ZC3H13

Column: 41598_2017_10478_MOESM5_ESM.xlsx-HT29_Increased_pYsite_0h-Gene_names
Caption: Table S4
Genes (56): ANO1, ANXA1, ANXA5, BRI3, CDK1, CDK10, CLDN2, CTNND1, CTTN, DDR1, EFNB2, EPB41, EPHA2, EPHB4, EPS8, FASN, G6PD, GDI2, GPRC5A, GPRC5C, H4C1, HNRNPL, HSPD1, JUP, KRT18, LASP1, LIME1, MAPK1, NUCLEOLIN, PGK1, PHB1, PLA2G4A, PPIA, PRDX1, PRPF31, PTPRF, PYGB, RPN1, RPS9, SEC62, SLC25A5, SLC4A7, SNTB1, SRC, SRSF9, SSBP1, SYTL1, TAGLN2, TES, TGM2, TNS2, TSG101, TUBB, VWA8, YWHAE, ZFP91

Column: 41598_2017_10478_MOESM5_ESM.xlsx-HT29_Increased_pYsite_24h-Gene_names
Caption: Table S4
Genes (53): ANO1, ANXA1, ATP2C1, BRI3, CDK1, CDK10, CLDN2, CTTN, CTXN1, EPB41, EPHA2, EPHB4, EPS8, ERH, FASN, G6PD, GDI2, GPRC5A, GPRC5C, GSTP1, H4C1, HNRNPA0, HNRNPA1, HNRNPL, HSPD1, JUP, KRT18, LIME1, MAPK1, NUCLEOLIN, PAXIP1, PGK1, PLA2G4A, PPIA, PRDX1, PRPF31, PYGB, RPN1, RPS9, SLC25A5, SNTB1, SRSF9, SSBP1, SYTL1, TAGLN2, TGM2, TNK2, TNS2, TUBB, VTA1, VWA8, XRCC6, ZFP91

Column: 41598_2017_Article_10478.nxml--Cell_line
Caption: In total, **1**  Summary of active kinase candidates that were regulated by autophosphorylation (“Kinase-Regulatory Phosphosite on Kinase” in the table), potential activated kinases predicted by the KSEA algorithm (“KSEA” in the table), upstream kinases connected with those activated kinases via KSRs (“Upstream Kinase of Kinase-Regulatory Phosphosite” in the table), and point mutations of identified kinases annotated in the COSMIC database (“Mutation” in the table)HCT116CDK12HCKJAK2LCKLYNMAP2K6MAPK1MAPK12MAPK13MAPK14MAPK3PRKCDSRCYES1HT29DYRK4
Genes (15): CDK12, DYRK4, HCK, JAK2, LCK, LYN, MAP2K6, MAPK1, MAPK12, MAPK13, MAPK14, MAPK3, PRKCD, SRC, YES1
